Paper: PMC7905686
Source: Rummagene, which extracts columns of genes from supplementary tables. Genes are given as human symbols even where the study used another organism, and not in the table's order.

Column: ol-21-04-12550.nxml--Gene
Caption: significantly decreased in HPV-negative HNSCC tissues compared with in adjacent and HPV-positive HNSCC tissues (**Table IV**)  Detailed immunohistochemical scoring of SRRT, CHEK2, SNRPE, PSMC2, ORC5, S100A7 and KRTDAP expression in HPV− HNSCC (n=27), HPV+ HNSCC (n=35) and corresponding adjacent tissuesSRRTCHEK2PSMC2OCR5S100A7SNRPEKRTDAP
Genes (6): CHEK2, KRTDAP, PSMC2, S100A7, SNRPE, SRRT
